Paper: PMC8785570 (part 1 of 2)
Source: Rummagene, which extracts columns of genes from supplementary tables. Genes are given as human symbols even where the study used another organism, and not in the table's order.

Column: 12859_2022_4571_MOESM2_ESM.xlsx-Table_S2-ChIP-seq_Antigen
Caption: drug MoAs. To this end, we combined chemically induced DEGs from CTD (Additional file **2**)  Additional file 2: Table S1. List of CTD chemicals. Column 1, CTD ID; column 2, chemical name. Table S2. List of ChIP-seq experiments. Column 1, Experiment ID; column 2, ChIP-seq antigen. Table S3. Predicted chemical–TF associations using ChIPEA for Fig. 2c. a Testosterone; b Estradiol; c Tamibarotene; d Vorinostat; e JQ1 compound
Genes (971): AATF, ADNP2, AEBP2, AFDN, AFF1, AFF4, AGO1, AGO2, AHCTF1, AHR, AHRR, ALKBH1, ALKBH3, ALYREF, APC, AR, ARID1A, ARID1B, ARID2, ARID3A, ARID3B, ARID4B, ARID5B, ARNT, ARNT2, ARRB1, ASCL1, ASF1A, ASH1L, ASH2L, ASXL1, ASXL2, ATF1, ATF2, ATF3, ATF4, ATF6, ATF7, ATF7IP, ATOH1, ATR, ATRX, ATXN7L3, BACC1, BACH1, BACH2, BANP, BAP1, BARX1, BATF, BATF3, BBX, BCL10, BCL11A, BCL11B, BCL3, BCL6, BCL9, BCLAF1, BCOR, BDP1, BHLHE40, BHLHE41, BICRA, BMAL1, BMAL2, BMI1, BPTF, BRAF, BRCA1, BRCA2, BRD1, BRD2, BRD3, BRD4, BRD7, BRD9, BRF1, BRF2, BRPF3, CAMTA1, CARM1, CASP3, CASP8AP2, CASZ1, CBFA2T2, CBFA2T3, CBFB, CBX1, CBX2, CBX3, CBX4, CBX5, CBX6, CBX7, CBX8, CCAR2, CCND2, CCNT1, CCNT2, CD74, CDC5L, CDC73, CDCA5, CDK12, CDK2, CDK6, CDK7, CDK8, CDK9, CDKN1B, CDX1, CDX2, CEBPA, CEBPB, CEBPD, CEBPZ, CHAF1A, CHAT, CHD1, CHD2, CHD3, CHD4, CHD7, CHD8, CIC, CIITA, CLOCK, CNOT3, COBLL1, CPSF3, CREB1, CREB3L1, CREB5, CREBBP, CREBL2, CRTC2, CRY1, CSE1L, CSF1R, CSNK2A1, CSTF3, CTBP1, CTBP2, CTCF, CTCFL, CTNNB1, CTR9, CUL4A, CUX1, CXXC1, DAXX, DCP1A, DCP2, DDIT3, DDX11, DDX21, DDX5, DEAF1, DICER1, DMC1, DMRT2, DNA2, DNMT1, DNMT3A, DNMT3B, DOT1L, DPF2, DPPA3, DR1, DRAP1, DTL, DUX4, DYRK1A, E2F1, E2F2, E2F3, E2F4, E2F6, E2F7, E2F8, EBF1, EBF3, EED, EGFR, EGR1, EGR2, EHF, EHMT2, ELF1, ELF2, ELF3, ELF4, ELK1, ELK3, ELK4, ELL, ELL2, EN1, EOMES, EP300, EP400, EPAS1, EPCAM, EPOP, ERCC2, ERCC3, ERCC6, ERCC8, ERF, ERG, ESR1, ESR2, ESRRA, ETS1, ETS2, ETV1, ETV2, ETV4, ETV5, ETV6, EVX1, EWSR1, EZH1, EZH2, FANCD2, FERD3L, FGFR1, FIP1L1, FLI1, FOS, FOSB, FOSL1, FOSL2, FOXA1, FOXA2, FOXC1, FOXD3, FOXF1, FOXF2, FOXH1, FOXJ2, FOXJ3, FOXK1, FOXM1, FOXN3, FOXO1, FOXO4, FOXP1, FOXP2, FOXP3, FOXQ1, FOXR2, FUS, FXR1, FXR2, GABPA, GATA1, GATA2, GATA3, GATA4, GATA6, GATAD1, GATAD2A, GATAD2B, GFI1, GFI1B, GLI1, GLI2, GLYR1, GMEB2, GPS2, GREB1, GRHL1, GRHL2, GRHL3, GTF2B, GTF2F1, GTF2I, GTF3C2, GTF3C5, GUCY1B1, GZF1, HAND1, HAND2, HAP1, HAT1, HBZ, HCFC1, HDAC1, HDAC2, HDAC3, HDAC4, HDAC6, HDAC8, HDAC9, HEMK2, HES4, HES5, HES7, HESX1, HEXIM1, HEY1, HEY2, HEYL, HHEX, HIC1, HIC2, HIF1A, HINFP, HIRA, HIVEP3, HJURP, HMBOX1, HMGA1, HMGB1, HMGB2, HMGN1, HMGN3, HMGXB3, HNF1A, HNF1B, HNF4A, HNF4G, HNRNPC, HNRNPH1, HNRNPK, HNRNPL, HNRNPLL, HNRNPUL1, HOXA11, HOXA13, HOXA4, HOXA5, HOXA6, HOXA9, HOXB1, HOXB13, HOXB2, HOXB4, HOXB5, HOXB6, HOXB7, HOXB8, HOXC11, HOXC13, HOXC5, HOXC8, HOXC9, HOXD1, HOXD11, HOXD13, HOXD4, HOXD9, HSF1, HSF2, HSP90B1, ICE1, ICE2, ID1, ID2, ID3, ID4, IGF1, IKZF1, IKZF3, IKZF5, ILF3, ING2, ING5, INO80, INSR, INTS11, INTS12, INTS13, INTS3, IRF1, IRF2, IRF2BP2, IRF3, IRF4, IRF5, IRF8, IRF9, IRX2, IRX5, ISL1, ISL2, JARID2, JAZF1, JDP2, JMJD1C, JMJD6, JUN, JUNB, JUND, KAT2A, KAT2B, KAT5, KAT7, KAT8, KCMF1, KDM1A, KDM2A, KDM2B, KDM3A, KDM3B, KDM4A, KDM4C, KDM5A, KDM5B, KDM5C, KDM5D, KDM6A, KDM6B, KLF1, KLF10, KLF11, KLF13, KLF15, KLF4, KLF5, KLF6, KMT2A, KMT2B, KMT2C, KMT2D, L3MBTL2, L3MBTL3, LARP7, LCOR, LCORL, LDB1, LEF1, LEO1, LHX2, LHX4, LHX5, LHX6, LIG4, LIN9, LMNA, LMNB1, LMO1, LMO2, LMTK3, LRIF1, LRWD1, LYL1, MAF, MAF1, MAFB, MAFF, MAFG, MAFK, MAML1, MAML3, MAP1LC3B, MAP2K1, MAPK1, MAPK14, MAX, MAZ, MBD2, MBD3, MBD3L2, MBD4, MCM2, MCM3, MCRS1, MDM2, MECOM, MECP2, MED1, MED12, MED16, MED25, MED26, MEF2A, MEF2B, MEF2C, MEF2D, MEIS1, MEN1, MEOX2, MEPCE, METTL14, METTL3, MGA, MIF, MITF, MIXL1, MLLT1, MLLT3, MLXIP, MORC2, MPHOSPH8, MSC, MTA1, MTA2, MTA3, MTF1, MTF2, MTHFD1, MTOR, MXD3, MXI1, MYB, MYBL1, MYBL2, MYC, MYCN, MYF5, MYF6, MYH11, MYNN, MYOCD, MYOD1, MYOG, NAB2, NANOG, NCAPH2, NCBP1, NCOA1, NCOA2, NCOA3, NCOA4, NCOR1, NCOR2, NEDD4, NELFA, NELFCD, NELFE, NETO2, NEUROD1, NEUROD2, NFAT5, NFATC1, NFATC2, NFE2, NFE2L1, NFE2L2, NFE2L3, NFIB, NFIC, NFKB1, NFKB2, NFKBIA, NFYA, NFYB, NFYC, NHLH1, NIPBL, NKX2-1, NKX2-3, NKX2-5, NKX2-8, NKX3-1, NKX6-1, NLRP2, NME2, NONO, NOS2, NOTCH1, NOTCH3, NPAS2, NPAT, NPM1, NR1D1, NR1H2, NR1H3, NR1H4, NR2C2, NR2F1, NR2F2, NR2F6, NR3C1, NR3C2, NR4A1, NR4A2, NR5A1, NR5A2, NRF1, NRIP1, NSD2, NUP153, NUP214, NUP98, NUTM1, NXF1, OGA, OGT, OLIG2, ONECUT2, ORC1, ORC2, OTX2, OVOL2, PADI2, PAF1, PALB2, PARK7, PARP1, PAX5, PAX6, PAX7, PAX8, PAXIP1, PBX1, PBX2, PBX3, PBX4, PBXIP1, PCBP1, PCBP2, PCF11, PCGF1, PCGF2, PCGF5, PCGF6, PDX1, PGBD5, PGR, PHC1, PHF19, PHF2, PHF20L1, PHF6, PHF8, PHIP, PHOX2B, PIAS1, PIAS4, PITX1, PITX3, PLAG1, PML, POU2AF1, POU2F1, POU2F2, POU2F3, POU3F2, POU5F1, PPARA, PPARG, PPARGC1A, PPP1R10, PRAME, PRDM1, PRDM10, PRDM11, PRDM14, PRDM4, PRKCQ, PRKDC, PRMT1, PRMT3, PRMT5, PROX1, PRPF4, PSIP1, PSMB5, PSMD1, PTBP1, PTEN, PYGO2, RAD21, RAD51, RAG1, RAG2, RARA, RARB, RB1, RBBP4, RBBP5, RBBP7, RBFOX2, RBL1, RBL2, RBM22, RBM25, RBM39, RBP1, RBPJ, RCOR1, RCOR2, REL, RELA, RELB, REST, RFX2, RFX5, RFX7, RING1, RLF, RNF2, RORC, RPA1, RPA2, RREB1, RUNX1, RUNX1T1, RUNX2, RUNX3, RUVBL1, RUVBL2, RXRA, RYBP, SAFB, SAFB2, SAG, SALL2, SALL3, SALL4, SAP30, SATB1, SCML2, SETD1A, SETDB1, SETX, SF3B1, SFMBT1, SFPQ, SGF29, SIN3A, SIPA1, SIRT1, SIRT3, SIRT6, SIRT7, SIX1, SIX2, SIX4, SIX5, SKI, SKP2, SLBP, SMAD1, SMAD2, SMAD3, SMAD4, SMAD5, SMARCA1, SMARCA2, SMARCA4, SMARCA5, SMARCB1, SMARCC1, SMARCC2, SMARCE1, SMC1A, SMC3, SMC4, SMCHD1, SMN1, SNAI1, SNAI2, SNAPC1, SNAPC2, SNAPC4, SNAPC5, SNRNP70, SOD1, SON, SOX10, SOX11, SOX17, SOX2, SOX21, SOX3, SOX8, SOX9, SP1, SP140, SP2, SP4, SPDEF, SPI1, SPIN1, SRCAP, SREBF1, SREBF2, SRF, SRPK1, SRPK2, SRSF1, SRSF3, SRSF4, SRSF7, SRSF9, SS18, SSRP1, STAG1, STAG2, STAT1, STAT2, STAT3, STAT4, STAT5A, STAT5B, STAT6, SUMO1, SUMO2, SUPT16H, SUPT20H, SUPT5H, SUPT6H, SUZ12, TAF1, TAF15, TAF2, TAF3, TAF7, TAL1, TARDBP, TASOR, TBL1XR1, TBL1Y, TBP, TBX2, TBX21, TBX5, TBXT, TCEA2, TCF12, TCF21, TCF25, TCF3, TCF4, TCF7, TCF7L1, TCF7L2, TCFL5, TDRD3, TEAD1, TEAD4, TERF1, TERF2, TET1, TET2, TET3, TFAM, TFAP2A, TFAP2C, TFAP4, TFCP2, TFDP1, TFEB, THAP1, THAP11, THAP4, THRA, TLE3, TLX1, TOE1, TOP1, TOP2A, TOP2B, TP53, TP53BP1, TP63, TP73, TRIM24, TRIM25, TRIM28, TRMT112, TRPS1, TRRAP, TSC1, TSHZ1, TTF2, TUT4, TWIST1, U2AF1, U2AF2, UBE2I, UBE3A, UBP1, UBTF, UPF1, USF1, USF2, USP22, USP7, VDR, VEZF1, VRK1, WDHD1, WDR5, WIZ, WRN, WRNIP1, WWTR1, XBP1, XPO1, XRCC4, XRCC5, XRN2, YAP1, YBX1, YEATS4, YY1, YY2, ZBTB10, ZBTB16, ZBTB17, ZBTB2, ZBTB21, ZBTB24, ZBTB33, ZBTB39, ZBTB4, ZBTB44, ZBTB48, ZBTB7A, ZC3H11A, ZC3H4, ZC3H8, ZEB1, ZEB2, ZFHX4, ZFP42, ZFP64, ZFX, ZHX2, ZHX3, ZIC2, ZIC5, ZKSCAN1, ZMIZ1, ZMYM2, ZMYM3, ZMYND11, ZMYND8, ZNF12, ZNF143, ZNF165, ZNF207, ZNF217, ZNF219, ZNF263, ZNF266, ZNF274, ZNF280D, ZNF281, ZNF3, ZNF331, ZNF334, ZNF335, ZNF341, ZNF366, ZNF384, ZNF395, ZNF486, ZNF516, ZNF532, ZNF544, ZNF581, ZNF639, ZNF644, ZNF711, ZNF750, ZNF76, ZNF768, ZNF83, ZNF84, ZNF92, ZSCAN29, ZSCAN5A, ZSCAN5B, ZZZ3

Column: 12859_2022_4571_MOESM2_ESM.xlsx-Table_S3a-Antigen
Genes (877): ADNP2, AEBP2, AFDN, AFF1, AFF4, AGO1, AGO2, AHR, AHRR, ALKBH3, APC, AR, ARID1A, ARID1B, ARID2, ARID3A, ARID4B, ARID5B, ARNT, ARRB1, ASCL1, ASF1A, ASH1L, ASH2L, ASXL1, ASXL2, ATF1, ATF2, ATF3, ATF4, ATF7, ATOH1, ATR, ATRX, ATXN7L3, BACC1, BACH1, BACH2, BANP, BAP1, BARX1, BATF, BATF3, BBX, BCL11A, BCL11B, BCL3, BCL6, BCL9, BCLAF1, BCOR, BDP1, BHLHE40, BICRA, BMAL1, BMAL2, BMI1, BPTF, BRCA1, BRCA2, BRD1, BRD2, BRD3, BRD4, BRD7, BRD9, BRF1, BRF2, BRPF3, CAMTA1, CARM1, CASP8AP2, CASZ1, CBFA2T2, CBFA2T3, CBFB, CBX2, CBX3, CBX4, CBX5, CBX6, CBX7, CBX8, CCAR2, CCND2, CCNT2, CD74, CDC5L, CDC73, CDK12, CDK2, CDK6, CDK7, CDK8, CDK9, CDKN1B, CDX1, CDX2, CEBPA, CEBPB, CEBPD, CEBPZ, CHAF1A, CHAT, CHD1, CHD2, CHD4, CHD7, CHD8, CIC, CIITA, CLOCK, CNOT3, CPSF3, CREB1, CREB5, CREBBP, CRTC2, CRY1, CSF1R, CSNK2A1, CSTF3, CTBP1, CTBP2, CTCF, CTCFL, CTNNB1, CTR9, CUL4A, CUX1, CXXC1, DAXX, DCP1A, DCP2, DDIT3, DDX21, DDX5, DMC1, DMRT2, DNA2, DNMT1, DNMT3A, DNMT3B, DOT1L, DPF2, DR1, DRAP1, DTL, DUX4, DYRK1A, E2F1, E2F3, E2F4, E2F6, E2F7, E2F8, EBF1, EBF3, EED, EGFR, EGR1, EGR2, EHF, EHMT2, ELF1, ELF2, ELF3, ELF4, ELK1, ELK3, ELK4, ELL, ELL2, EN1, EOMES, EP300, EP400, EPAS1, EPCAM, EPOP, ERCC2, ERCC3, ERCC6, ERCC8, ERF, ERG, ESR1, ESR2, ESRRA, ETS1, ETS2, ETV1, ETV2, ETV4, ETV5, ETV6, EWSR1, EZH1, EZH2, FANCD2, FERD3L, FGFR1, FIP1L1, FLI1, FOS, FOSB, FOSL1, FOSL2, FOXA1, FOXA2, FOXC1, FOXF1, FOXF2, FOXH1, FOXJ2, FOXJ3, FOXK1, FOXM1, FOXN3, FOXO1, FOXO4, FOXP1, FOXP2, FOXP3, FOXQ1, FOXR2, FUS, FXR1, FXR2, GABPA, GATA1, GATA2, GATA3, GATA4, GATA6, GATAD1, GATAD2A, GATAD2B, GFI1, GFI1B, GLI2, GLYR1, GMEB2, GPS2, GREB1, GRHL1, GRHL2, GRHL3, GTF2B, GTF2F1, GTF2I, GTF3C2, GTF3C5, GUCY1B1, HAND1, HAND2, HAP1, HAT1, HBZ, HCFC1, HDAC1, HDAC2, HDAC3, HDAC4, HDAC6, HDAC8, HEMK2, HES4, HESX1, HEXIM1, HEY1, HHEX, HIC1, HIC2, HIF1A, HINFP, HIRA, HIVEP3, HMBOX1, HMGB1, HMGB2, HMGN1, HMGN3, HMGXB3, HNF1A, HNF1B, HNF4A, HNF4G, HNRNPC, HNRNPH1, HNRNPK, HNRNPL, HNRNPLL, HNRNPUL1, HOXA11, HOXA13, HOXA4, HOXA6, HOXA9, HOXB1, HOXB13, HOXB2, HOXB4, HOXB5, HOXB6, HOXB7, HOXB8, HOXC11, HOXC13, HOXC5, HOXC9, HOXD1, HOXD11, HOXD13, HOXD4, HOXD9, HSF1, HSF2, HSP90B1, ICE1, ICE2, ID2, ID3, ID4, IKZF1, IKZF3, IKZF5, ILF3, ING2, ING5, INO80, INSR, INTS11, INTS12, INTS13, INTS3, IRF1, IRF2, IRF2BP2, IRF3, IRF4, IRF5, IRF8, IRF9, ISL1, ISL2, JARID2, JDP2, JMJD1C, JMJD6, JUN, JUNB, JUND, KAT2A, KAT2B, KAT5, KAT7, KAT8, KCMF1, KDM1A, KDM2A, KDM2B, KDM3A, KDM3B, KDM4A, KDM4C, KDM5A, KDM5B, KDM5C, KDM5D, KDM6A, KDM6B, KLF1, KLF10, KLF11, KLF13, KLF15, KLF4, KLF5, KLF6, KMT2A, KMT2B, KMT2C, KMT2D, L3MBTL2, L3MBTL3, LARP7, LCOR, LCORL, LDB1, LEF1, LEO1, LHX2, LHX4, LHX5, LHX6, LIG4, LIN9, LMNA, LMNB1, LMO1, LMO2, LMTK3, LRIF1, LRWD1, LYL1, MAF, MAF1, MAFB, MAFF, MAFG, MAFK, MAML1, MAML3, MAP2K1, MAPK1, MAPK14, MAX, MAZ, MBD2, MBD3, MBD3L2, MBD4, MCM2, MCRS1, MDM2, MECOM, MECP2, MED1, MED12, MED16, MED25, MED26, MEF2A, MEF2B, MEF2C, MEIS1, MEN1, MEPCE, METTL14, METTL3, MGA, MIF, MITF, MIXL1, MLLT1, MLLT3, MLXIP, MORC2, MPHOSPH8, MSC, MTA1, MTA2, MTA3, MTF1, MTF2, MTHFD1, MTOR, MXI1, MYB, MYBL2, MYC, MYCN, MYF5, MYF6, MYH11, MYOCD, MYOD1, MYOG, NAB2, NANOG, NCAPH2, NCBP1, NCOA1, NCOA2, NCOA3, NCOA4, NCOR1, NCOR2, NEDD4, NELFA, NELFCD, NELFE, NETO2, NEUROD1, NEUROD2, NFAT5, NFATC1, NFATC2, NFE2, NFE2L1, NFE2L2, NFE2L3, NFIB, NFIC, NFKB1, NFKB2, NFYA, NFYB, NFYC, NHLH1, NIPBL, NKX2-1, NKX2-5, NKX2-8, NKX3-1, NKX6-1, NLRP2, NME2, NONO, NOS2, NOTCH1, NOTCH3, NPAS2, NPAT, NPM1, NR1H2, NR1H3, NR1H4, NR2C2, NR2F1, NR2F2, NR2F6, NR3C1, NR3C2, NR4A1, NR4A2, NR5A1, NR5A2, NRF1, NRIP1, NSD2, NUP98, OGA, OGT, OLIG2, ONECUT2, ORC1, ORC2, OTX2, PAF1, PALB2, PARK7, PARP1, PAX5, PAX6, PAX7, PAX8, PAXIP1, PBX1, PBX2, PBX3, PBX4, PBXIP1, PCBP1, PCBP2, PCF11, PCGF1, PCGF2, PCGF5, PCGF6, PDX1, PGR, PHC1, PHF19, PHF2, PHF8, PHIP, PHOX2B, PIAS1, PIAS4, PITX1, PITX3, PLAG1, PML, POU2AF1, POU2F1, POU2F2, POU2F3, POU3F2, POU5F1, PPARA, PPARG, PPARGC1A, PPP1R10, PRAME, PRDM1, PRDM10, PRDM11, PRDM14, PRDM4, PRKCQ, PRKDC, PRMT1, PRMT5, PROX1, PRPF4, PSIP1, PSMB5, PSMD1, PTBP1, PTEN, PYGO2, RAD21, RAD51, RAG1, RAG2, RARA, RB1, RBBP4, RBBP5, RBBP7, RBFOX2, RBL1, RBL2, RBM22, RBM25, RBM39, RBP1, RBPJ, RCOR1, REL, RELA, RELB, REST, RFX2, RFX5, RFX7, RING1, RLF, RNF2, RORC, RREB1, RUNX1, RUNX1T1, RUNX2, RUNX3, RUVBL1, RXRA, RYBP, SAFB, SAG, SALL3, SALL4, SAP30, SATB1, SCML2, SETD1A, SETDB1, SETX, SFMBT1, SFPQ, SGF29, SIN3A, SIRT1, SIRT3, SIRT6, SIX1, SIX2, SIX4, SIX5, SKI, SKP2, SLBP, SMAD1, SMAD2, SMAD3, SMAD4, SMARCA1, SMARCA2, SMARCA4, SMARCB1, SMARCC1, SMARCC2, SMARCE1, SMC1A, SMC3, SMC4, SMCHD1, SNAI2, SNAPC1, SNAPC2, SNAPC4, SNAPC5, SNRNP70, SOD1, SON, SOX10, SOX11, SOX17, SOX2, SOX3, SOX8, SOX9, SP1, SP140, SP2, SP4, SPDEF, SPI1, SRCAP, SREBF1, SREBF2, SRF, SRPK1, SRPK2, SRSF1, SRSF3, SRSF4, SRSF7, SS18, SSRP1, STAG1, STAG2, STAT1, STAT2, STAT3, STAT4, STAT5A, STAT5B, SUMO1, SUMO2, SUPT16H, SUPT20H, SUPT5H, SUPT6H, SUZ12, TAF1, TAF15, TAF2, TAF3, TAF7, TAL1, TARDBP, TASOR, TBL1XR1, TBL1Y, TBP, TBX2, TBX21, TBX5, TBXT, TCEA2, TCF12, TCF21, TCF25, TCF3, TCF4, TCF7, TCF7L2, TCFL5, TDRD3, TEAD1, TEAD4, TERF1, TERF2, TET1, TET2, TET3, TFAM, TFAP2A, TFAP2C, TFAP4, TFCP2, TFDP1, TFEB, THAP1, THAP11, THAP4, THRA, TLE3, TOE1, TOP1, TOP2A, TOP2B, TP53, TP53BP1, TP63, TP73, TRIM24, TRIM25, TRIM28, TRPS1, TRRAP, TSC1, TTF2, TUT4, TWIST1, U2AF1, U2AF2, UBE2I, UBE3A, UBP1, UBTF, UPF1, USF1, USF2, USP7, VDR, VEZF1, WDHD1, WDR5, WIZ, WRNIP1, WWTR1, XBP1, XPO1, XRCC4, XRCC5, XRN2, YAP1, YBX1, YEATS4, YY1, YY2, ZBTB10, ZBTB16, ZBTB17, ZBTB2, ZBTB21, ZBTB24, ZBTB33, ZBTB39, ZBTB4, ZBTB44, ZBTB48, ZBTB7A, ZC3H11A, ZC3H4, ZC3H8, ZEB1, ZFHX4, ZFP42, ZFP64, ZFX, ZHX2, ZHX3, ZIC2, ZIC5, ZKSCAN1, ZMIZ1, ZMYM2, ZMYM3, ZMYND11, ZMYND8, ZNF12, ZNF143, ZNF165, ZNF207, ZNF217, ZNF219, ZNF263, ZNF274, ZNF280D, ZNF281, ZNF331, ZNF334, ZNF335, ZNF341, ZNF366, ZNF384, ZNF486, ZNF532, ZNF544, ZNF581, ZNF639, ZNF644, ZNF711, ZNF750, ZNF76, ZNF768, ZNF83, ZNF84, ZNF92, ZSCAN29, ZSCAN5B, ZZZ3

Column: 12859_2022_4571_MOESM2_ESM.xlsx-Table_S3b-Antigen
Genes (878): AEBP2, AFDN, AFF1, AFF4, AGO1, AGO2, AHCTF1, AHR, AHRR, ALKBH1, ALKBH3, APC, AR, ARID1A, ARID1B, ARID2, ARID3A, ARID4B, ARID5B, ARNT, ARNT2, ARRB1, ASCL1, ASF1A, ASH1L, ASH2L, ASXL1, ATF1, ATF2, ATF3, ATF4, ATF6, ATF7, ATF7IP, ATOH1, ATR, ATRX, ATXN7L3, BACC1, BACH1, BACH2, BANP, BAP1, BARX1, BATF, BATF3, BCL10, BCL11A, BCL11B, BCL3, BCL6, BCL9, BCLAF1, BCOR, BDP1, BHLHE40, BICRA, BMAL1, BMI1, BPTF, BRAF, BRCA1, BRCA2, BRD1, BRD2, BRD3, BRD4, BRD7, BRD9, BRF1, BRF2, BRPF3, CAMTA1, CARM1, CASP8AP2, CASZ1, CBFA2T2, CBFA2T3, CBFB, CBX2, CBX3, CBX4, CBX5, CBX6, CBX7, CBX8, CCAR2, CCND2, CCNT1, CCNT2, CD74, CDC73, CDK12, CDK2, CDK6, CDK7, CDK8, CDK9, CDKN1B, CDX2, CEBPA, CEBPB, CEBPD, CEBPZ, CHAF1A, CHAT, CHD1, CHD2, CHD3, CHD4, CHD7, CHD8, CIC, CIITA, CLOCK, CNOT3, COBLL1, CPSF3, CREB1, CREB5, CREBBP, CRTC2, CRY1, CSF1R, CSNK2A1, CSTF3, CTBP1, CTBP2, CTCF, CTCFL, CTNNB1, CTR9, CUL4A, CUX1, CXXC1, DAXX, DCP1A, DCP2, DDIT3, DDX11, DDX21, DDX5, DMC1, DNA2, DNMT1, DNMT3A, DNMT3B, DOT1L, DPF2, DR1, DTL, DUX4, DYRK1A, E2F1, E2F2, E2F3, E2F4, E2F6, E2F7, E2F8, EBF1, EBF3, EED, EGFR, EGR1, EGR2, EHF, EHMT2, ELF1, ELF2, ELF3, ELF4, ELK1, ELK3, ELK4, ELL, ELL2, EN1, EOMES, EP300, EP400, EPAS1, EPCAM, EPOP, ERCC2, ERCC3, ERCC6, ERCC8, ERF, ERG, ESR1, ESR2, ESRRA, ETS1, ETV1, ETV2, ETV4, ETV5, ETV6, EWSR1, EZH1, EZH2, FANCD2, FGFR1, FIP1L1, FLI1, FOS, FOSL1, FOSL2, FOXA1, FOXA2, FOXF1, FOXH1, FOXJ3, FOXK1, FOXM1, FOXN3, FOXO1, FOXO4, FOXP1, FOXP2, FOXP3, FOXR2, FUS, FXR1, FXR2, GABPA, GATA1, GATA2, GATA3, GATA4, GATA6, GATAD1, GATAD2A, GATAD2B, GFI1, GFI1B, GLI2, GLYR1, GMEB2, GPS2, GREB1, GRHL1, GRHL2, GRHL3, GTF2B, GTF2F1, GTF2I, GTF3C2, GTF3C5, GUCY1B1, HAND1, HAND2, HAP1, HAT1, HBZ, HCFC1, HDAC1, HDAC2, HDAC3, HDAC4, HDAC6, HDAC8, HDAC9, HEMK2, HES4, HEXIM1, HEY1, HEYL, HHEX, HIC1, HIF1A, HINFP, HIRA, HJURP, HMBOX1, HMGB1, HMGB2, HMGN1, HMGN3, HMGXB3, HNF1A, HNF1B, HNF4A, HNF4G, HNRNPC, HNRNPH1, HNRNPK, HNRNPL, HNRNPLL, HNRNPUL1, HOXA11, HOXA13, HOXA4, HOXA5, HOXA6, HOXA9, HOXB13, HOXB4, HOXB6, HOXB7, HOXB8, HOXC11, HOXC13, HOXC5, HOXC8, HOXC9, HOXD11, HSF1, HSF2, HSP90B1, ICE1, ICE2, ID1, ID2, ID3, IKZF1, IKZF3, ILF3, ING2, ING5, INO80, INSR, INTS11, INTS12, INTS13, INTS3, IRF1, IRF2, IRF2BP2, IRF3, IRF4, IRF5, IRF8, IRF9, IRX2, ISL1, ISL2, JARID2, JAZF1, JDP2, JMJD1C, JMJD6, JUN, JUNB, JUND, KAT2A, KAT2B, KAT5, KAT7, KAT8, KDM1A, KDM2A, KDM2B, KDM3A, KDM3B, KDM4A, KDM4C, KDM5A, KDM5B, KDM5C, KDM5D, KDM6A, KDM6B, KLF1, KLF10, KLF11, KLF13, KLF15, KLF4, KLF5, KLF6, KMT2A, KMT2B, KMT2C, KMT2D, L3MBTL2, L3MBTL3, LARP7, LCORL, LDB1, LEF1, LEO1, LHX2, LHX4, LHX5, LIG4, LIN9, LMNA, LMNB1, LMO1, LMO2, LMTK3, LRIF1, LRWD1, LYL1, MAF, MAF1, MAFB, MAFF, MAFG, MAFK, MAML1, MAML3, MAP1LC3B, MAP2K1, MAPK1, MAPK14, MAX, MAZ, MBD2, MBD3, MBD3L2, MBD4, MCM2, MCRS1, MDM2, MECOM, MECP2, MED1, MED12, MED16, MED25, MED26, MEF2A, MEF2B, MEF2C, MEF2D, MEIS1, MEN1, MEPCE, METTL3, MGA, MIF, MITF, MIXL1, MLLT1, MLLT3, MLXIP, MORC2, MPHOSPH8, MTA1, MTA2, MTA3, MTF1, MTF2, MTHFD1, MTOR, MXD3, MXI1, MYB, MYBL1, MYBL2, MYC, MYCN, MYF5, MYF6, MYH11, MYOCD, MYOD1, MYOG, NAB2, NANOG, NCAPH2, NCBP1, NCOA1, NCOA2, NCOA3, NCOA4, NCOR1, NCOR2, NEDD4, NELFA, NELFCD, NELFE, NETO2, NEUROD1, NEUROD2, NFAT5, NFATC1, NFATC2, NFE2, NFE2L2, NFIC, NFKB1, NFKB2, NFYA, NFYB, NFYC, NHLH1, NIPBL, NKX2-1, NKX2-5, NKX2-8, NKX3-1, NKX6-1, NLRP2, NME2, NONO, NOS2, NOTCH1, NOTCH3, NPAS2, NPAT, NPM1, NR1D1, NR1H2, NR1H3, NR1H4, NR2C2, NR2F1, NR2F2, NR2F6, NR3C1, NR3C2, NR4A1, NR4A2, NR5A1, NR5A2, NRF1, NRIP1, NSD2, NUP153, NUP214, NUP98, OGA, OGT, OLIG2, ONECUT2, ORC1, ORC2, OTX2, OVOL2, PADI2, PAF1, PALB2, PARK7, PARP1, PAX5, PAX6, PAX7, PAX8, PAXIP1, PBX1, PBX2, PBX3, PBX4, PBXIP1, PCBP1, PCBP2, PCF11, PCGF1, PCGF2, PCGF5, PCGF6, PDX1, PGBD5, PGR, PHC1, PHF19, PHF2, PHF8, PHIP, PHOX2B, PIAS1, PIAS4, PITX1, PITX3, PLAG1, PML, POU2AF1, POU2F1, POU2F2, POU2F3, POU3F2, POU5F1, PPARG, PPARGC1A, PPP1R10, PRAME, PRDM1, PRDM10, PRDM11, PRDM14, PRKCQ, PRKDC, PRMT1, PRMT5, PROX1, PRPF4, PSIP1, PSMB5, PSMD1, PTBP1, PTEN, PYGO2, RAD21, RAD51, RAG1, RAG2, RARA, RARB, RB1, RBBP4, RBBP5, RBBP7, RBFOX2, RBL1, RBL2, RBM22, RBM25, RBM39, RBP1, RBPJ, RCOR1, RCOR2, REL, RELA, RELB, REST, RFX2, RFX5, RING1, RNF2, RORC, RREB1, RUNX1, RUNX1T1, RUNX2, RUNX3, RUVBL1, RXRA, RYBP, SAFB, SAFB2, SAG, SALL3, SALL4, SAP30, SATB1, SCML2, SETD1A, SETDB1, SETX, SFMBT1, SFPQ, SGF29, SIN3A, SIPA1, SIRT1, SIRT3, SIRT6, SIX1, SIX2, SIX4, SIX5, SKI, SKP2, SLBP, SMAD1, SMAD2, SMAD3, SMAD4, SMAD5, SMARCA1, SMARCA2, SMARCA4, SMARCA5, SMARCB1, SMARCC1, SMARCC2, SMARCE1, SMC1A, SMC3, SMC4, SMCHD1, SMN1, SNAI2, SNAPC1, SNAPC2, SNAPC4, SNAPC5, SNRNP70, SON, SOX10, SOX11, SOX17, SOX2, SOX21, SOX3, SOX8, SOX9, SP1, SP140, SP2, SP4, SPDEF, SPI1, SPIN1, SRCAP, SREBF1, SREBF2, SRF, SRPK1, SRPK2, SRSF1, SRSF3, SRSF4, SRSF7, SRSF9, SS18, SSRP1, STAG1, STAG2, STAT1, STAT2, STAT3, STAT4, STAT5A, STAT5B, STAT6, SUMO1, SUMO2, SUPT16H, SUPT20H, SUPT5H, SUPT6H, SUZ12, TAF1, TAF15, TAF2, TAF3, TAF7, TAL1, TARDBP, TASOR, TBL1XR1, TBL1Y, TBP, TBX2, TBX21, TBX5, TBXT, TCEA2, TCF12, TCF21, TCF25, TCF3, TCF4, TCF7, TCF7L1, TCF7L2, TDRD3, TEAD1, TEAD4, TERF1, TERF2, TET1, TET2, TET3, TFAM, TFAP2A, TFAP2C, TFAP4, TFCP2, TFDP1, TFEB, THAP1, THAP11, THRA, TLE3, TOP1, TOP2A, TOP2B, TP53, TP53BP1, TP63, TP73, TRIM24, TRIM25, TRIM28, TRMT112, TRPS1, TRRAP, TSC1, TTF2, TUT4, TWIST1, U2AF1, U2AF2, UBE2I, UBE3A, UBP1, UBTF, UPF1, USF1, USF2, USP22, USP7, VDR, VEZF1, WDHD1, WDR5, WIZ, WRN, WRNIP1, WWTR1, XBP1, XPO1, XRCC4, XRCC5, XRN2, YAP1, YBX1, YEATS4, YY1, YY2, ZBTB10, ZBTB16, ZBTB17, ZBTB21, ZBTB24, ZBTB33, ZBTB39, ZBTB48, ZBTB7A, ZC3H11A, ZC3H4, ZC3H8, ZEB1, ZEB2, ZFHX4, ZFP42, ZFP64, ZFX, ZHX2, ZHX3, ZIC2, ZIC5, ZKSCAN1, ZMIZ1, ZMYM2, ZMYM3, ZMYND11, ZMYND8, ZNF12, ZNF143, ZNF165, ZNF207, ZNF217, ZNF219, ZNF263, ZNF274, ZNF280D, ZNF281, ZNF331, ZNF334, ZNF335, ZNF341, ZNF366, ZNF384, ZNF395, ZNF486, ZNF532, ZNF544, ZNF581, ZNF644, ZNF711, ZNF750, ZNF76, ZNF768, ZNF83, ZNF84, ZNF92, ZSCAN29, ZSCAN5A, ZSCAN5B, ZZZ3
